Source: Rummagene, which extracts columns of genes from supplementary tables. Genes are given as human symbols even where the study used another organism, and not in the table's order.

Genes (564): ACTA2 ACVRL1 ADA2 ADAM12 ADAM23 ADAM9 ADAMTS1 ADAMTS15 ADAMTS4 ADAMTSL2 ADGRB3 ADGRD1 ADGRE2 ADGRE5 ADGRG1 ADM AGR2 AGRN AGRP AHNAK ALCAM AMBP ANG ANGPT2 ANGPTL4 ANGPTL7 AOC3 APOA2 AREG ASGR1 ASGR2 ATRAID B2M B3GNT7 B4GALT1 BAMBI BCAM BCHE BCL2 BCL2L11 BGLAP BMPER BNIP3L BRK1 BSG BTN2A1 BTN3A2 C1QA C7 CA12 CALB1 CALB2 CALCB CANT1 CAPG CCDC80 CCL14 CCL15 CCL16 CCL18 CCL20 CCL21 CCL23 CCL25 CCL28 CCL3 CCN3 CCN4 CCN5 CD14 CD160 CD163 CD164 CD27 CD274 CD276 CD28 CD300A CD300C CD300E CD300LF CD300LG CD302 CD38 CD4 CD46 CD48 CD5 CD59 CD7 CD72 CD74 CD79B CD80 CD83 CD93 CD99 CD99L2 CDCP1 CDH1 CDH2 CDH3 CDH6 CDNF CDSN CEACAM20 CEACAM5 CEACAM6 CELSR2 CFD CGA CGREF1 CHCHD10 CHCHD6 CHGA CHGB CHI3L1 CHRDL1 CHRDL2 CILP CKAP4 CKB CLEC10A CLEC14A CLEC1A CLEC3B CLEC4D CLEC5A CLEC6A CLEC7A CLMP CLSTN2 CLSTN3 COL15A1 COL18A1 COL24A1 COL4A1 COL5A1 COL6A3 COLEC12 CPXM2 CR1 CRELD1 CRIM1 CRIP2 CRLF1 CRTAM CSF1 CSF2RA CSPG4 CST3 CST5 CSTB CTHRC1 CTSB CTSL CTSS CTSV CTSZ CX3CL1 CXADR CXCL10 CXCL13 CXCL16 CXCL17 CXCL9 CYTL1 DCN DDR1 DKK3 DKK4 DLL1 DMD DPT DPY30 DSC2 DTNB DTX3 EDA2R EDN1 EFCAB14 EFEMP1 EFHD1 EFNA1 EFNA4 EGFL7 EGFLAM EGFR ELN ENAH ENPP2 ENTPD6 EPHA2 EPHB4 EPHB6 EPO EPS8L2 ESAM F10 F3 FABP1 FABP3 FABP4 FABP5 FAM3B FAM3C FAS FBLN2 FCGR2A FCN1 FGF12 FGF21 FGF23 FGF5 FGFBP2 FGFR2 FGL1 FLRT2 FLT1 FOLR1 FOLR2 FSTL1 FSTL3 GALNT3 GAST GCHFR GCNT1 GDF15 GFRA1 GGT5 GIPC2 GM2A GPKOW GPNMB GPR37 GRN GRP GRPEL1 GUCA2A HAVCR1 HAVCR2 HGF HIP1R HLA-E HMOX2 HNMT HRC HS6ST2 HSPB6 HSPG2 HYAL1 HYOU1 ICAM1 ICAM3 ICAM5 IFI30 IFNGR1 IGF1R IGF2R IGFBP2 IGFBP4 IGFBP6 IGFBP7 IGFBPL1 IGSF3 IGSF8 IL10RB IL12B IL12RB1 IL15 IL15RA IL17D IL18BP IL18R1 IL19 IL1R1 IL1RN IL2RA IL33R IL4R IL5RA IL6 IL6ST IMMT INHBB INSL4 INSL5 ITGA5 ITGBL1 ITIH3 JAM2 JUN KIF1C KLK10 KLK11 KLK4 KLRB1 KLRK1 KRT19 LAG3 LAIR1 LAIR2 LAMA4 LAMP3 LAYN LCN2 LGALS1 LGALS3BP LGALS4 LGALS9 LIFR LILRA5 LILRB2 LILRB4 LMNB1 LMNB2 LMOD1 LPCAT2 LRIG3 LRP11 LRRC25 LTBP2 LTBP3 LTBR LY6D LY9 LY96 MAD1L1 MAMDC2 MANSC1 MATN2 MB MDK MERTK MFAP4 MIA MILR1 MMP10 MMP12 MMP3 MMP7 MOG MRC1 MSLN MSR1 MYBPC1 MZB1 NBL1 NCR1 NCR3LG1 NCS1 NDUFS6 NECTIN2 NECTIN4 NEFL NELL1 NFASC NHLRC3 NOS1 NOS3 NOTCH3 NPC2 NPDC1 NPL NPPB NPPC NRCAM NRP1 NRP2 NT5C1A NUCB2 NXPH3 OCLN OGN OSCAR OSMR PALM PALM2AKAP2 PBXIP1 PCDH17 PCDH7 PDCD1 PDCD1LG2 PDGFRA PDIA3 PENK PGF PGLYRP1 PHLDB1 PHOSPHO1 PI3 PIGR PIK3IP1 PILRA PILRB PKD1 PKD2 PLA2G15 PLA2G2A PLAU PLAUR PLXDC2 PLXNB2 POLR2F PPL PPP1R14D PRAP1 PRELP PRG2 PRSS2 PRSS22 PRSS8 PSAP PSG1 PTGDS PTH1R PTK7 PTN PTPRN2 PTX3 PYY QPCT QSOX1 RARRES1 RARRES2 RBFOX3 RBP1 RBP2 RBP5 RBP7 REG1A REG1B REG3A REG4 RELT REN RETN RNASE1 RNASE10 RNASE4 RNASE6 RNASET2 RNF149 ROBO1 ROR1 RSPO1 RSPO3 RTBDN SCARA5 SCARB2 SCARF1 SCARF2 SCG2 SCGB1A1 SCGB3A1 SCGN SCN4B SCRG1 SDC1 SDC4 SEL1L SEMA3F SEMA3G SEPTIN8 SERPINB8 SEZ6L2 SFRP1 SFTPA1 SFTPA2 SFTPD SHISA5 SIGLEC1 SIGLEC10 SIGLEC6 SIGLEC8 SIL1 SIRPB1 SLAMF1 SLAMF7 SLAMF8 SLURP1 SMOC1 SMOC2 SNCG SNED1 SNRPB2 SORBS1 SORCS2 SPARCL1 SPINK1 SPINK4 SPINT1 SPON1 SPON2 SPP1 SRPX ST6GAL1 STC1 STC2 SUSD2 TAFA5 TCN2 TCOF1 TFF1 TFF2 TFF3 TFPI2 TFRC TGFA TGFB1 TGFBR1 TGFBR2 TGOLN2 THBS2 THY1 TIMP1 TIMP2 TIMP4 TINAGL1 TMSB10 TNC TNF TNFRSF10A TNFRSF10B TNFRSF11A TNFRSF11B TNFRSF12A TNFRSF13B TNFRSF14 TNFRSF17 TNFRSF19 TNFRSF1A TNFRSF1B TNFRSF21 TNFRSF4 TNFRSF6B TNFRSF8 TNFRSF9 TNFSF13 TNFSF13B TNFSF8 TPR TREM2 TXNDC15 ULBP2 UMOD USP28 VCAM1 VEGFA VEGFB VEGFD VSIG2 VSIG4 VWA1 VWC2 WFDC1 WFDC12 WFDC2 WNT9A XCL1 XG YAP1 ZBTB17 ZHX2
Column: 12872_2025_5487_MOESM1_ESM.xlsx-Supplementary_Data_3-Supplementary_Data_3_570_significant_proteins_for_all-cause_mortality

Genes (170): ACTA2 ACVRL1 ADAM12 ADM AGRN ANGPT2 ANGPTL4 AREG ASGR1 B2M B4GALT1 BAMBI BTN3A2 CALCA CALCB CCL14 CCL15 CCL23 CCL3 CCN3 CCN4 CD160 CD27 CD274 CD300E CD300LF CD302 CD38 CD4 CD59 CD74 CD79B CD93 CFD CHCHD10 CHGB CHI3L1 CHRDL1 CKAP4 CLEC14A CLEC7A CLMP COL18A1 COL6A3 COLEC12 CRIM1 CSF1 CST3 CTSB CXCL16 CXCL9 DLL1 DPT DTX3 EDA2R EDN1 EFEMP1 EFNA1 EFNA4 ELN EPHA2 EPHB4 ESAM ESM1 FABP3 FABP4 FAM3C FGF23 FLRT2 FSTL3 GDF15 GGT5 GIPC2 GPR37 GUCA2A HLA-E HRC HSPB6 HSPG2 ICAM5 IGFBP2 IGFBP4 IGFBP7 IGFBPL1 IL2RA IL6 INHBB JAM2 KLK11 KLK4 LAG3 LAIR1 LAMA4 LAYN LCN2 LGALS9 LILRB4 LMNB2 LMOD1 LTBP2 LTBR MAMDC2 MB MFAP4 NBL1 NEFL NOTCH3 NPC2 NPDC1 NPPB NT5C1A OCLN OGN PALM2AKAP2 PGF PGLYRP1 PIK3IP1 PLAUR PRELP PRSS2 PTGDS RBFOX3 REG1A REG3A RELT REN RNASE1 RNASE10 RNASE4 RNASE6 RNASET2 RSPO3 SCARA5 SCARB2 SCG2 SEL1L SEPTIN8 SHISA5 SNCG SPINK1 SPINK4 SPON1 SPON2 SPP1 STC1 TAFA5 TFF2 TFF3 TIMP1 TNF TNFRSF10A TNFRSF10B TNFRSF11A TNFRSF12A TNFRSF14 TNFRSF19 TNFRSF1A TNFRSF1B TNFRSF6B TNFRSF9 TNFSF13 ULBP2 UMOD VCAM1 VEGFD VSIG2 VSIG4 WFDC2 WNT9A YAP1
Column: 12872_2025_5487_MOESM1_ESM.xlsx-Supplementary_Data_4-Supplementary_Data_4_172_significant_proteins_for_all-cause_mortality

Genes (12): CST3 GDF15 IGFBP4 NEFL NPPB OLR1 PLAUR RNASET2 SEPTIN8 TIMP1 TNFRSF10B WFDC2
Column: 12872_2025_5487_MOESM1_ESM.xlsx-Supplementary_Data_5-Supplementary_Data_5_13_significant_proteins_for_IS

Genes (63): AGER AOC3 BMPER C1QTNF5 C7 CALCB CCN3 CD160 CD22 CD27 CD72 CD79B CDNF CHAD CHGB COL15A1 CRYBB2 DPT ENG EPHB4 F13B FCER2 FCRL1 FOLR1 FSTL3 GAS6 GFRA1 HAVCR2 IGFBP6 IL12B KLK6 LMNB2 LMOD1 MEPE NCR3LG1 NECTIN4 NPDC1 PNLIPRP1 PRG2 PRRT3 PTH RBFOX3 RTBDN SCARB2 SCGB1A1 SCN4B SCRG1 SHISA5 SLAMF8 SLITRK1 SLURP1 SORCS2 SPON2 TAFA5 TFF2 TGOLN2 THBD TMPRSS11D TNFRSF13C TNFRSF19 VGF VIT XG
Column: 12872_2025_5487_MOESM1_ESM.xlsx-Supplementary_Data_6-Supplementary_Data_6_63_proteins_showed_significant_nonlinear_relationships_for_all-cause_mortality

Genes (21): ADAM12 AMBP CGREF1 CST6 EFNA4 EPHB4 FOLR1 GGT5 KLK11 KLK6 LRP11 MFAP4 MOG NCS1 PRSS2 REN ROR1 SCARB2 SEMA3G SPON2 THBD
Column: 12872_2025_5487_MOESM1_ESM.xlsx-Supplementary_Data_7-Supplementary_Data_7_22_proteins_showed_significant_nonlinear_relationships_for_HF_mortality

Genes (20): BAMBI CALCA CD4 CHGB DTX3 ELN EPHA2 FGF12 FGL1 GIPC2 MAMDC2 MFAP4 MMP12 PRSS2 REG1A REN SCARA5 TNFRSF14 TNFRSF6B VCAM1
Column: 12872_2025_5487_MOESM1_ESM.xlsx-Supplementary_Data_9-Supplementary_Data_9_Altered_significant_proteins_associated_with_HF_after_adjusting_for_antihypertensive_and_lipid-lowering_drug_use

Genes (13): ADAM8 ADAMTS16 ANGPTL1 CDH1 F10 IL17C PTPRC RARRES1 RBP1 RGMB SYT1 VMO1 WFDC1
Column: 12872_2025_5487_MOESM1_ESM.xlsx-Supplementary_Data_11-Supplementary_Data_11_Altered_significant_proteins_associated_with_all-cause_mortality_after_adjusting_for_MI_years

Genes (29): BSG C1QA CD300C CEACAM8 CHGA CLEC1A CSTB FGF12 FGL1 IGFBP6 IL15RA IMMT LY6D MMP12 NPPC NUCB2 POLR2F PSAP PTPRN2 RBP7 RSPO1 SMOC2 SORCS2 TGFBR2 TIMP4 TNFRSF13B TNFRSF4 VWC2 XG
Column: 12872_2025_5487_MOESM1_ESM.xlsx-Supplementary_Data_12-Supplementary_Data_12_Altered_significant_proteins_associated_with_HF_after_adjusting_for_MI_years

Paper: PMC12882148
